Paper: PMC5989644
Gene lists read by software from the paper's tables and supplementary files (Rummagene). Names were converted to human gene symbols, whatever the organism studied; row order is not kept.

Column: fped-06-00153.nxml--Unnamed_2
Caption: patients have been diagnosed. However, a report in 2008 showed its incidence was about **1**  Genetic classification of Bartter syndromeSLC12A1KCNJ1CLCNKBBSNDCASR
Genes (5): BSND, CLCNKB, KCNJ1, SLC12A1, CASR
